Paper: PMC11466307
Gene lists read by software from the paper's tables and supplementary files (Rummagene). Names were converted to human gene symbols, whatever the organism studied; row order is not kept.

Column: ao4c05081.nxml-Table_2-antibodies
Genes (5): CD4 CD8A GFAP MPO PTPRC
